Paper: PMC11094832
Source: Rummagene, which extracts columns of genes from supplementary tables. Genes are given as human symbols even where the study used another organism, and not in the table's order.

Column: AMS-20-2-114627-s2.pdf-0-TNFSF11
Genes (43): CDH5 CHRFAM7A CHRNA4 CHRNA7 CRBN CYP11A1 CYP19A1 ESR1 ESR2 FGFR2 GABRA1 GABRA2 GABRA3 GABRA4 GABRA5 GABRA6 GABRB1 GABRB2 GABRB3 GABRD GABRE GABRG1 GABRG2 GABRG3 GABRP GABRQ GRIA2 GRIK2 GRIN1 GRIN2A GRIN2B GRIN2C GRIN2D GRIN3A GRIN3B NFKB1 NR1I2 ORM1 ORM2 PTGS1 PTGS2 SCN5A TNF

Column: AMS-20-2-114627-s2.pdf-1-GABRA2
Genes (38): ACHE ADORA1 BCHE CACNA1A CACNA1B CACNA2D1 CACNA2D2 CHRNA10 GABRA1 GABRA3 GABRA4 GABRA5 GABRA6 GABRB1 GABRB2 GABRB3 GABRD GABRE GABRG1 GABRG2 GABRG3 GABRP GABRQ GRIN1 GRIN2A GRIN2B GRIN2C GRIN2D GRIN3A GRIN3B PDE3A PDE4B PLAT PLG SCN2A SCN4A SCN5A TNF

Column: AMS-20-2-114627-s2.pdf-2-ACHE
Genes (16): ACHE BCHE CHRM2 CHRNA2 CHRNA4 GABRA2 GABRB1 GABRD GABRG3 HTR3A NFKB1 PCYT1A PCYT1B PLD1 PLD2 TNFSF11

Column: AMS-20-2-114627-s2.pdf-3-GRIN3B
Genes (33): CDH5 CHRFAM7A CHRNA7 CRBN CYP11A1 CYP19A1 FGFR2 GABRA1 GABRA3 GABRA4 GABRA5 GABRA6 GABRB2 GABRB3 GABRE GABRG1 GABRG2 GABRP GABRQ GRIA2 GRIK2 GRIN1 GRIN2A GRIN2B GRIN2C GRIN2D GRIN3A ORM1 ORM2 PTGS1 PTGS2 SCN5A TNF

Column: AMS-20-2-114627-s2.pdf-4-TNFSF11
Genes (33): CDH5 CHRNA4 CHRNA7 CYP11A1 FGFR2 GABRA1 GABRA2 GABRA3 GABRA4 GABRA5 GABRA6 GABRB1 GABRB2 GABRB3 GABRD GABRE GABRG1 GABRG2 GABRG3 GABRP GABRQ GRIA2 GRIN2A GRIN2B GRIN2C GRIN3A GRIN3B NFKB1 ORM1 PTGS1 PTGS2 SCN5A TNF

Column: AMS-20-2-114627-s2.pdf-5-GRIN2D
Genes (28): ADRA2A ADRA2B ADRA2C AR CALY CHRFAM7A CRBN CYP19A1 CYP27B1 DRD1 DRD2 DRD3 DRD4 DRD5 ESR1 GRIK2 GRIN1 HTR1A HTR1B HTR1D HTR2A HTR2B HTR2C NR3C2 ORM2 PDXK PGR VDR

Column: AMS-20-2-114627-s2.pdf-6-CYP17A1
Genes (38): ADORA1 ADORA2A ADORA2B ATM CYP19A1 ESR1 ITPR1 ITPR2 ITPR3 NR3C2 NT5E OPRK1 PDE10A PDE1A PDE1B PDE1C PDE2A PDE3A PDE3B PDE4A PDE4B PDE4C PDE4D PDE5A PDE6A PDE6B PDE7A PDE7B PDE8B PDE9A PGD PGR PIK3CA PIK3CB PIK3CD POLA2 PRKDC RYR1

Column: AMS-20-2-114627-s2.pdf-7-HDAC2
Genes (45): CDH5 CHRFAM7A CHRNA4 CHRNA7 CRBN CYP11A1 CYP19A1 FGFR2 GABRA1 GABRA2 GABRA3 GABRA4 GABRA5 GABRA6 GABRB1 GABRB2 GABRB3 GABRD GABRE GABRG1 GABRG2 GABRG3 GABRP GABRQ GRIA2 GRIK2 GRIN1 GRIN2A GRIN2B GRIN2C GRIN2D GRIN3A GRIN3B HSD17B1 NFKB1 ORM1 ORM2 PDE11A PDE6C PDE8A PTGS1 PTGS2 SCN5A TNF TNFSF11

Column: AMS-20-2-114627-s2.pdf-8-GABRA2
Genes (26): AGTR1 AGTR2 AVPR1A AVPR2 BGLAP F10 F2 F7 F9 GABRA1 GABRA3 GGCX HTR1A HTR1B HTR3A JUN NQO1 NQO2 OPRM1 PROC PROS1 PROZ PTGS1 PTGS2 VKORC1 VKORC1L1

Column: AMS-20-2-114627-s2.pdf-9-ESR2
Genes (12): AVPR1A ESR1 F7 F9 GABRA2 GABRA3 HTR1B HTR4 NQO2 NR1I2 PROS1 PROZ

Column: AMS-20-2-114627-s2.pdf-10-GGCX
Genes (32): AGTR1 AGTR2 AVPR2 BGLAP CHRNA10 CYP27B1 ESR1 F10 F2 FGF2 FKBP1A GABRA1 HSD17B1 HTR1A HTR3A JUN MTOR MTTP NQO1 OPRM1 PGR PROC PTGER2 PTGER3 PTGER4 PTGS1 PTGS2 SOAT1 SOAT2 VDR VKORC1 VKORC1L1
